Paper: PMC5122359
Gene lists read by software from the paper's tables and supplementary files (Rummagene). Names were converted to human gene symbols, whatever the organism studied; row order is not kept.

Column: oncotarget-07-37906.nxml--Gene
Caption: potential drug targets may be potential drugs for PCOS. And 42 drugs targeting to 1**3**  Drugs targeting PCOS potential drug targetsESR1RXRANCOA1ESR2THRBRARAPPARAPPARGPGRESRRGRXRBRARGVDR
Genes (22): VDR, ESR2, PPARG, ESRRG, PPARA, RARG, NCOA1, NR0B2, PPARGC1A, THRB, ESR1, HNF4A, RXRA, MED1, PNRC2, NR2F1, PGR, RXRB, RARA, ESRRA, NRIP1, NCOA3

Column: oncotarget-07-37906.nxml--PCOS_potential_drug_targets
Caption: potential drug targets may be potential drugs for PCOS. And 42 drugs targeting to 1**3**  Drugs targeting PCOS potential drug targetsESR1RXRANCOA1ESR2THRBRARAPPARAPPARGPGRESRRGRXRBRARGVDR
Genes (13): PGR, ESRRG, RARA, ESR2, THRB, VDR, NCOA1, PPARG, RARG, RXRA, PPARA, RXRB, ESR1
